Paper: PMC2685408
Source: Rummagene, which extracts columns of genes from supplementary tables. Genes are given as human symbols even where the study used another organism, and not in the table's order.

Column: 1471-2164-10-207.nxml--GeneSymbol
Caption: For the purposes of qRT-PCR, **4**  Bovine oligonucleotide primers used for real time qRT-PCRPPIABAFFCD3ECD14CD19CEBPBCTSSCYBBDUSP1FOSGBP4GFM1GMPSGZMBICAM3IFIT2LTBLTBRLYZMAP4K3MAPK14NCR3NFE2L2NFIL3PIRRAB35RSF1SCAMP1SEPP1SLC40A1STX7TIMP3XDH
Genes (32): SCAMP1, GMPS, CTSS, NCR3, CEBPB, CD3E, RSF1, NFE2L2, TIMP3, ICAM3, CD19, CYBB, IFIT2, CD14, GFM1, DUSP1, LTB, SELENOP, LYZ, RAB35, FOS, GZMB, GBP4, XDH, PIR, LTBR, MAP4K3, MAPK14, SLC40A1, STX7, TNFSF13B, NFIL3

Column: 1471-2164-10-207.nxml--Gene_symbol
Genes (33): SELENOP, RSF1, MAP4K3, CD19, GBP4, RAB35, PIR, TIMP3, LYZ, IFIT2, DUSP1, SLC40A1, CTSS, LTBR, CEBPB, CD14, GZMB, NFE2L2, NCR3, PPIA, XDH, GMPS, NFIL3, STX7, LTB, MAPK14, CYBB, ICAM3, TNFSF13B, FOS, SCAMP1, CD3E, GFM1
